Source: Rummagene, which extracts columns of genes from supplementary tables. Genes are given as human symbols even where the study used another organism, and not in the table's order.

Genes (634): A1BG, A2M, ACTA1, ACTB, ACTG1, ACYP2, ADA2, ADAM11, ADAM22, ADGRB1, ADGRL1, ADGRL3, ADIPOQ, AEBP1, AFM, AGA, AGRN, AGT, AHSG, ALB, ALCAM, ALDOA, ALDOC, AMBP, ANG, ANXA2, ANXA5, AP2B1, APCS, APLP1, APLP2, APOA1, APOA2, APOA4, APOB, APOC1, APOC2, APOC3, APOD, APOE, APOH, APOL1, APOM, APP, ARMH4, ART3, ASPH, ATP6AP1, ATP6AP2, ATRN, AXL, AZGP1, B2M, B3GNT2, B4GAT1, BASP1, BCAN, BCHE, BGN, BPNT2, BTD, C16orf89, C1QA, C1QB, C1QC, C1QTNF1, C1QTNF3, C1R, C1RL, C1S, C2, C3, C4A, C4B, C4BPA, C4B_2, C5, C6, C7, C8A, C8B, C8G, C9, CA1, CA4, CACHD1, CACNA2D1, CACNA2D2, CACNA2D3, CADM1, CADM2, CADM3, CADM4, CALB1, CALR, CAMK2A, CAMK2B, CANT1, CARTPT, CBLN1, CBLN3, CBLN4, CBR1, CCK, CCN3, CD109, CD14, CD163, CD248, CD44, CD55, CD59, CD99L2, CDH10, CDH11, CDH13, CDH15, CDH2, CDH5, CDH6, CDH8, CEMIP, CFB, CFD, CFH, CFHR1, CFHR2, CFI, CGREF1, CHAD, CHGA, CHGB, CHI3L1, CHL1, CHRD, CHRDL1, CLEC11A, CLEC3B, CLN5, CLSTN1, CLSTN2, CLSTN3, CLU, CNDP1, CNTFR, CNTN1, CNTN2, CNTN3, CNTN4, CNTN6, CNTNAP2, CNTNAP4, CNTNAP5, COL12A1, COL14A1, COL15A1, COL18A1, COL1A1, COL1A2, COL3A1, COL4A2, COL6A1, COL6A2, COL6A3, COLEC12, COMP, COTL1, CP, CPB2, CPE, CPN2, CPQ, CPVL, CRP, CRTAC1, CSF1, CSF1R, CSPG4, CST3, CST6, CTBS, CTSB, CTSD, CTSF, CTSH, CTSL, CTSO, CTSS, CTSZ, CUTA, CYCS, DAG1, DCC, DCD, DCN, DDR1, DKK3, DNAJC3, DNER, DPP6, DPP7, DSG2, ECM1, ECM2, ECRG4, EFCAB14, EFEMP1, EFEMP2, EFNA3, EFNB2, EFNB3, EGFLAM, ENDOD1, ENO1, ENO2, ENPP2, EPDR1, EPHA10, EPHA4, EPHA7, ERAP1, EXTL2, F10, F12, F2, F5, F9, FAIM2, FAM20C, FAM3C, FAT2, FBLN1, FBLN2, FBLN5, FBN1, FCGBP, FCGR3A, FETUB, FGA, FGB, FGFR1, FGFR2, FGFR3, FGG, FGL2, FMOD, FN1, FOLR2, FRMPD1, FRRS1L, FRZB, FSTL1, FSTL4, FSTL5, FTL, FUCA1, FUCA2, GAA, GALNT10, GALNT2, GALNT7, GANAB, GAP43, GAPDH, GAS6, GASK1B, GC, GDA, GDI1, GFRA2, GGCT, GGH, GLDN, GLYATL1B, GM2A, GNPTG, GOLIM4, GOLM1, GOT1, GOT2, GPC1, GPI, GPLD1, GPR37, GPX3, GRIA4, GSN, GSTP1, GTF2IRD2, HABP2, HBA1, HBA2, HBB, HBD, HEXA, HEXB, HGFAC, HLA-B, HP, HPRT1, HPX, HRG, HS6ST3, HSP90B1, HSPA5, HSPA8, HSPG2, HTRA1, HYOU1, ICAM5, ICOSLG, IDS, IGF2, IGFALS, IGFBP2, IGFBP3, IGFBP4, IGFBP5, IGFBP6, IGFBP7, IGLON5, IGSF21, IGSF8, IL18BP, IL6ST, IMPA1, ISLR, ITIH1, ITIH2, ITIH3, ITIH4, ITIH5, ITM2B, JAM3, JCHAIN, KIT, KLK6, KLKB1, KNG1, KRT1, KRT10, KRT5, KRT9, L1CAM, LAMA2, LAMB1, LAMB2, LAMC1, LAMP1, LAMP2, LBP, LCAT, LCP1, LDHA, LDHB, LFNG, LGALS1, LGALS3BP, LGALS7, LINGO1, LMAN2, LRG1, LRP1, LRRC4B, LSAMP, LTBP1, LTBP2, LTBP4, LUM, LY6H, LYNX1, LYVE1, LYZ, MAG, MAN1A1, MAN1C1, MAN2A1, MAN2A2, MANBA, MANEAL, MASP1, MCAM, MDGA1, MDH1, MEGF10, MEGF8, MEGF9, MFAP4, MFGE8, MGAT1, MGP, MIA, MINPP1, MLEC, MMP2, MMRN2, MOG, MRC1, MRC2, MSLN, MSN, MST1, MSTN, MT3, MYDGF, MYO6, NAGLU, NAXE, NBL1, NCAM1, NCAM2, NCAN, NDRG2, NECTIN1, NEDD1, NEGR1, NELL2, NENF, NEO1, NFASC, NICOL1, NID1, NID2, NLGN2, NPC2, NPDC1, NPTX1, NPTX2, NPTXR, NRCAM, NRP1, NRP2, NRXN1, NRXN2, NRXN3, NSG1, NTM, NTRK2, NUCB1, NUCB2, OAF, OGN, OLFML3, OMD, OMG, OPCML, ORM1, ORM2, PAM, PAPLN, PARK7, PCDH1, PCDH10, PCDH17, PCDH7, PCDH9, PCDHAC2, PCDHGC5, PCMT1, PCOLCE, PCSK1N, PDGFA, PDGFB, PDIA3, PEBP1, PEBP4, PENK, PFN1, PGAM1, PGK1, PGLYRP2, PI16, PIK3IP1, PKDREJ, PKM, PLD3, PLD4, PLG, PLOD1, PLTP, PLXDC2, PLXNB1, PLXNB2, PODXL2, POMGNT1, PON1, PPIA, PPIB, PPIC, PRCP, PRDX1, PRDX2, PRELP, PRG4, PRKCSH, PRNP, PROS1, PRRT3, PRSS1, PSAP, PSAT1, PTGDS, PTN, PTPRD, PTPRF, PTPRG, PTPRN, PTPRN2, PTPRS, PTPRZ1, PVALB, PVR, PZP, QDPR, QPCT, QSOX1, RARRES2, RBP4, RELN, RGMA, RGMB, RNASE1, RNASE4, RNASE6, RNASET2, ROBO1, RPL24, RPS27A, RTN4R, RTN4RL2, SAA4, SCG2, SCG3, SCG5, SCRG1, SDF4, SELENBP1, SELENOP, SELL, SEMA3G, SEMA4B, SEMA6D, SEMA7A, SERPINA1, SERPINA3, SERPINA4, SERPINA5, SERPINA6, SERPINA7, SERPINB6, SERPINC1, SERPIND1, SERPINF1, SERPINF2, SERPING1, SERPINI1, SEZ6, SEZ6L, SEZ6L2, SFRP4, SGCE, SHBG, SHISA5, SIAE, SIGLEC14, SIRPA, SLC38A10, SLC3A2, SLIT1, SLITRK1, SLITRK4, SNED1, SOD1, SOD2, SOD3, SORCS3, SORL1, SORT1, SPARC, SPARCL1, SPINK6, SPOCK1, SPOCK2, SPOCK3, SPON1, SPP1, SRPX, SST, ST6GAL2, SULF2, SUSD5, TAGLN, TALDO1, TCN2, TF, TGFBI, TGOLN2, THBS1, THBS2, THBS4, THY1, TIMP1, TIMP2, TIMP4, TMEM132A, TMEM132C, TMSB4X, TNFRSF21, TNR, TNXB, TPI1, TPP1, TRIP10, TTR, TXN, UACA, UBA52, VASN, VCAM1, VCAN, VGF, VSTM2A, VSTM2B, VTN, VWF, WBP2, WFDC1, WFDC2, WFIKKN2, XYLT1, YWHAE, YWHAG, YWHAZ, ZP2
Column: 40035_2024_412_MOESM2_ESM.xlsx-Supplementary_table_S2-Unnamed_3

Genes (248): A1BG, ACTA1, ACYP2, AEBP1, AFM, AHSG, ALB, ALDOA, ALDOC, AMBP, APCS, APLP1, APLP2, APOA1, APOA2, APOA4, APOB, APOH, APOL1, APOM, ART3, ATP6AP1, ATRN, AZGP1, B4GAT1, BASP1, BCHE, BTD, C1QA, C1QC, C1QTNF1, C1QTNF3, C1RL, C2, C3, C4B, C4BPA, C4B_2, C5, C6, C8A, C8B, C8G, C9, CACHD1, CACNA2D1, CADM3, CALB1, CAMK2A, CANT1, CBLN1, CBLN4, CD14, CD163, CD99L2, CDH11, CDH13, CDH2, CDH5, CDH8, CFB, CFH, CFHR1, CFHR2, CFI, CHGB, CHI3L1, CHRD, CLEC11A, CLSTN1, CLSTN3, CNTN2, CNTN6, CNTNAP2, CNTNAP4, COL12A1, COL15A1, COL6A2, COLEC12, COMP, CP, CPB2, CPE, CPN2, CPQ, CPVL, DCC, DCN, DKK3, DNAJC3, DSG2, EFNB3, EGFLAM, ENDOD1, ENO1, ENO2, EPDR1, F12, FAIM2, FBLN2, FBN1, FCGBP, FETUB, FGA, FGB, FGFR1, FGFR2, FGG, FRZB, FSTL5, FTL, FUCA1, FUCA2, GAP43, GAPDH, GC, GDA, GDI1, GM2A, GOT1, GOT2, GPLD1, GRIA4, HABP2, HBA1, HBA2, HBB, HEXB, HP, HPX, HRG, HS6ST3, HSPA8, ICAM5, ICOSLG, IGFALS, IGFBP6, IGFBP7, ITIH1, ITIH2, ITIH4, JCHAIN, KLKB1, KNG1, LAMP2, LBP, LDHA, LDHB, LFNG, LRG1, LRP1, LSAMP, LTBP1, LTBP4, MAN1C1, MANBA, MASP1, MCAM, MDH1, MEGF10, MGP, MSLN, MST1, MT3, MYO6, NBL1, NCAN, NEO1, NID1, NID2, NPC2, NPTXR, NRP2, NRXN1, OLFML3, OMD, ORM1, ORM2, PARK7, PCDHAC2, PCMT1, PEBP1, PEBP4, PGK1, PKM, PLG, PLXNB2, PODXL2, PON1, PPIA, PPIC, PRELP, PRG4, PRKCSH, PSAP, PTPRF, PTPRZ1, QDPR, RBP4, RELN, RNASE4, ROBO1, RTN4R, SAA4, SCRG1, SEMA4B, SERPINA4, SERPINA5, SERPINA6, SERPINA7, SERPINC1, SERPIND1, SERPINF1, SERPINF2, SERPING1, SERPINI1, SEZ6L, SGCE, SLC38A10, SLITRK1, SLITRK4, SOD1, SOD2, SOD3, SORL1, SPARCL1, SPOCK2, SPON1, SPP1, TAGLN, TALDO1, TF, TIMP2, TMEM132A, TMSB4X, TPI1, TPP1, TRIP10, TTR, TXN, UACA, UBA52, VCAN, VGF, VTN, VWF, YWHAE, YWHAZ
Column: 40035_2024_412_MOESM2_ESM.xlsx-Supplementary_table_S5-Unnamed_4

Paper: PMC11003166
